Paper: PMC4740313
Source: Rummagene, which extracts columns of genes from supplementary tables. Genes are given as human symbols even where the study used another organism, and not in the table's order.

Column: main.nxml--Genes
Caption: the randomization. Therefore, MSKCC clinical risk factors were included in the final multivariable model (**Table 3**)  Prognostic model for predicting overall survival: training set.*CRYL1TRAF2USP6NLCEP55HGFPCNACDK1HSD17B101–2 RF⁎⁎ vs. 0> = 3 RF vs. 0
Genes (21): ANLN CCNB1 CDK1 CEP55 CRYL1 FSCN1 HGF HSD17B10 KIF23 KLK1 L1CAM MCM2 MELK NPM3 PCLAF PCNA POLR2B PRC1 TOP2A TRAF2 USP6NL

Column: main.nxml--Unnamed_0
Genes (8): CDK1 CEP55 CRYL1 HGF HSD17B10 PCNA TRAF2 USP6NL
